Source: Rummagene, which extracts columns of genes from supplementary tables. Genes are given as human symbols even where the study used another organism, and not in the table's order.

Genes (10): ATP5PF, F10, F11, F12, F2, F3, F5, F7, F8, F9
Column: nanomaterials-12-03966.nxml--Run_Code
Caption: 100% to develop SNEDDS. A number of seventeen runs were prepared, as tabulated in **Table 1**  Composition and characterization of SNEDDS formulations according to the ternary mixture designMeanF1F2F3F4F5F6F7F8F9F10F11F12F13F14F15F16F17

Paper: PMC9695338
